Paper: PMC7015415
Source: Rummagene, which extracts columns of genes from supplementary tables. Genes are given as human symbols even where the study used another organism, and not in the table's order.

Column: pone.0229007.s002.xls-S2_Table-Unnamed_1
Caption: at least 5 of the cancer tissue samples. Forty-six mRNA species fulfilled these criteria (**S2 Table**)  Genes with significantly higher mRNA expression levels in colon cancer tissue compared to mean mRNA signal of control colon tissue (P<0.05) as determined by genome-wide hydridization bead array.(XLS)  Click here for additional data file
Genes (45): LIF, OLR1, VSNL1, MMP11, COL11A1, SPOCD1, KLK6, TEDC2, PTK7, SULF1, HOXB8, UNC5CL, TEAD4, ITGA11, ZIC2, NUP62CL, SRXN1, PNCK, MLXIPL, SERPINB5, COL8A1, MYOM3, POSTN, AZGP1, SPP1, TNNT1, CLDN2, HOXA9, SLC35D3, CDH3, AMBP, EPHX4, CST1, CA9, KRT80, GJB4, ASCL2, MSLN, FOXQ1, COMP, MMP12, CCNO, HOXA11, EPHB3, ETV4

Column: pone.0229007.s004.docx-0-Unnamed_0
Caption: categorize the different pattern into groups we performed correlation analysis between the different genes (**S4 Table**)  Correlation matrix between expression pattern in a panel of CC and immune cell lines, colon epithelial cells, primary CC tumor tissue of 3 CC patients, normal colon tissue, and lymph nodes of 9 CC patients and 3 controls of 13 different mRNA species.(DOCX)  Click here for additional data file
Genes (12): AZGP1, POSTN, CLDN2, SLC35D3, SULF1, CEACAM5, CDH3, KLK6, PNCK, TEDC2, SERPINB5, FOXQ1

Column: pone.0229007.s001.xls-S1_Table-S1_Table
Caption: in total RNA using Taqman Gene Expression Assays (Applied Biosystems, Foster City, CA, USA; **S1 Table**)  List of Taqman Gene Expression Assays used in qRT-PCR.(XLS)  Click here for additional data file
Genes (7): SULF1, SERPINB5, AZGP1, FOXQ1, PNCK, CLDN2, CDH3
